Paper: PMC11466975
Gene lists read by software from the paper's tables and supplementary files (Rummagene). Names were converted to human gene symbols, whatever the organism studied; row order is not kept.

Column: 41598_2024_74806_MOESM2_ESM.xlsx-METH-HSCsi-RNA_expression-based_Methylation_regulatory_regulatory_gene_signature_65_genes
Genes (63): APBB1, BCAP29, BCL2L10, CALCRL, CBX1, CD3D, CD7, CNKSR1, CTF1, CXCL5, CYP2R1, DDX43, DPEP3, ENTPD1, EPHX2, F2RL1, FOLR3, GDAP1, GIMAP6, GLIPR1, GSTM1, GSTM5, H2AC25, H2AC8, HEYL, HOOK1, HSPB6, HTR1B, IFI44L, ISG20L2, ITGAV, KCNC3, KLF4, KLF9, LEP, MLNR, OXT, PLEKHA1, PRAME, PRDX2, PTPN6, RAB36, RALGPS2, RIC3, SCRN1, SERPINB2, STAU2, TAL1, TBC1D12, TDRKH, TFF2, TINAGL1, TPM4, TRAF3IP2, TSPYL5, USP24, ZNF132, ZNF135, ZNF154, ZNF214, ZNF287, ZNF334, ZNF471

Column: 41598_2024_74806_MOESM2_ESM.xlsx-Epigenetically_regulated_genes-Gene
Genes (157): ALDH2, ANGPT1, ANXA6, APBB1, ARL9, AURKC, B3GNT7, BASP1, BCL2L10, BLVRA, BRME1, BTK, CALCRL, CCDC152, CD27, CD79B, CES1, CHFR, CNKSR1, CPM, CTF1, CXCL5, CYYR1, DAPK1, DDX43, DNAI3, DPEP3, ENTPD1, EPHX2, EREG, ERMP1, EYA4, F13A1, F2RL1, FAM110A, FAM13A, FAM169A, FAM50B, FCAMR, FCHSD1, FER, FOLR3, FZD6, GALM, GALNT5, GAS2L3, GCNT2, GDAP1, GIMAP7, GLB1L, GSTM1, GSTM5, GZMH, H2AC25, H2BC26, HCST, HEYL, HMGA2, HOOK1, HSPB6, IFI44L, IFT172, IMPACT, INTU, KCNC3, KLF11, KLF4, KLF9, LAPTM4B, LDLR, LEP, LRRC49, MALL, MAP9, MARVELD2, MLNR, MPZL2, MTX3, NHLRC1, NKAPL, NLRC4, NSD1, NSUN7, NUAK2, OR2L13, PIP4K2C, PLEKHA1, PNMA1, PPP1R9A, PRDX2, PSMA8, PTPN6, RAB36, REC8, RFTN1, RGS10, RIC3, SCRN1, SDR42E1, SELL, SERPINB2, SFXN1, SLC22A15, SLC35D2, SLFN13, SOX30, SULT1C4, SUSD3, TAL1, TBC1D12, TDRKH, TMEM125, TMEM144, TMEM185B, TRIP6, TSPYL5, TTC12, TYW2, UGGT2, USP4, VAMP5, WDR35, YES1, ZFP3, ZIK1, ZNF132, ZNF135, ZNF154, ZNF229, ZNF257, ZNF287, ZNF300, ZNF334, ZNF354C, ZNF415, ZNF418, ZNF471, ZNF483, ZNF486, ZNF502, ZNF506, ZNF518B, ZNF560, ZNF578, ZNF595, ZNF597, ZNF626, ZNF677, ZNF717, ZNF718, ZNF721, ZNF75A, ZNF793, ZNF835, ZNF875, ZNF879, ZNF90

Column: 41598_2024_74806_MOESM4_ESM.xlsx-Amos_Toren_et_al-HSC-PMID_16140871
Genes (115): ADAM28, AKR1C3, ALDH1A1, ANGPT1, ANKRD6, ARHGAP22, ARMCX1, ATP9A, B4GALT6, BAALC, BEX3, BSPRY, BTBD3, C2CD2, CACNB2, CCNB1IP1, CD34, CFHR1, CLGN, CLIP2, CPA3, CRHBP, CRYGD, DDAH2, DEPTOR, DNMT3B, DPPA4, DPYSL3, DSG2, DST, EFHC1, EGFL7, EHD2, ERG, ERMP1, EXTL2, F2RL1, FAM216A, FANCL, FBN1, FHL1, FLT3, FSTL1, GATA2, GNAI1, GUCY1A1, HACD1, HLF, HMGA2, HOXA10, HOXA5, HOXA9, HSPB1, IGLL1, IL12RB2, IL18, IMPDH2, ISYNA1, ITM2C, JADE3, KIT, KRT18, LAPTM4B, MAP7, MDK, ME3, MECOM, MEIS1, MEST, MLLT3, MPL, MPPED2, MYB, MYCN, MYH10, MYL6B, MYO5C, NAP1L3, NDN, NPDC1, NPR3, NPTX2, NREP, NRIP1, NUDT11, NYNRIN, PAWR, PDZD2, PKD2, PLCB4, PLOD2, PLS3, PLSCR4, POGLUT2, PPM1H, PROM1, RBPMS, SCHIP1, SELENOP, SERPINE2, SERPING1, SH3BP4, SOCS2, SPINK2, SSBP2, SV2A, TARBP1, TFPI, THSD1, TIE1, TNFSF4, TRIP6, TSC22D1, TXNRD3, ZNF711

Column: 41598_2024_74806_MOESM4_ESM.xlsx-Kolja_Eppert_et_al-HSC-PMID_21873988
Genes (122): ABCB1, ABTB3, ADGRG6, ALCAM, ANK3, ASXL1, ATP8B4, BAALC, BCL11A, BEX1, C2orf69, CACNB2, CALN1, CD109, CFH, COL5A1, CRHBP, CRIM1, CYLD, DACH1, DAPK1, DDX5, DLK1, DNAJB9, DRAM1, DST, DUSP6, EIF5, ELK3, EPC1, ERG, FAM169A, FAM3C, FGD5, FGFR1, FLT3, FNBP1, FOXO1, FRMD4B, GCNT2, GNL1, GUCY1A1, H2AC18, H2BC10, H2BC5, H2BC6, H2BC8, HES1, HLA-DRB4, HLF, HOPX, HOXA5, HOXB2, HOXB3, HTR1F, INPP4B, INSIG1, IPO11, ITSN2, JUN, KAT6A, KBTBD8, KDM2A, KLF4, KMT2A, KSR1, LONP2, LPP, MAFK, MCTP1, MECOM, MEIS1, MLLT3, MREG, MSI2, MSMO1, MYO5C, NPR3, OGT, OSER1, PAM, PCNX1, PDE10A, PLSCR4, PNISR, PNP, PPP1R16B, PRKCH, PROM1, PTK2, RBM7, RBPMS, RCSD1, RGCC, RIMKLB, RLIM, RNF125, RPL31, RSL1D1, RUNX2, SEL1L3, SLC17A9, SLC25A36, SMARCA1, SMARCA2, SOCS2, SPINK2, SPTBN1, ST3GAL6, TCEAL9, TCF12, TFPI, TMEM107, TMEM200A, TMEM38B, TPT1, WDR91, YES1, ZBTB4, ZDHHC21, ZEB1, ZNF165

Column: 41598_2024_74806_MOESM4_ESM.xlsx-Teresa_A_Venezia-HSC-PMID_15459755
Genes (66): BANF1, BIRC5, CCNB2, CD48, CDC20, CDC6, CHEK1, CKAP2, COPS5, DBI, DHODH, ECT2, ERH, ETFA, ETFB, FBL, FKBP2, GALK1, GMNN, HSPE1, LGALS9, LIG1, MAD2L1, MCM2, MCM3, MCM4, MCM5, MKI67, MNS1, MRPL18, MRPL35, MRPS11, MRPS21, MRPS25, NANS, NDUFAB1, NDUFB8, NDUFV2, NME1, NME2, NUDT1, POLA1, POLD1, POLE2, PRDX1, PRTN3, PSMA1, PSMB5, RAN, RBL1, RFC4, RFC5, RNF5, RPA3, RRM1, RRM2, SLC25A5, SNRPA1, SRM, TFDP1, TIMM23, TK1, TKT, TTK, TYMS, UCHL5

Column: 41598_2024_74806_MOESM4_ESM.xlsx-Namyoung_Jung_et_al-LSC-PMID_26444494
Genes (67): ALDH2, ATP6V0A2, BGLAP, BLNK, CBR1, CD34, CD52, CHRDL1, CLIC2, CPNE3, CPNE8, CRHBP, DDIT4, DEPP1, DOCK1, EID3, EPCAM, EREG, ERMP1, FAAH, FAM169A, FAM24B, GSTM5, GUCY1B1, H1-0, HDAC9, HOOK1, HOXA10, HOXA5, HOXA6, HOXA7, HOXA9, IL12RB2, LAMB2, LPAR6, LST1, LTB, LTBP3, MAFF, MANSC1, MPO, MPPED2, MREG, MS4A3, MTARC2, NAP1L3, NDFIP1, NFIA, OSBPL3, PTGER4, PTGS2, RAB34, RBPMS, REC8, RHBDF1, ROBO3, RXFP1, SCRN1, SH3BP5, SLC35G2, SLITRK5, SNCA, SOCS2, TNS3, TRIP6, VNN1, ZFP3

Column: 41598_2024_74806_MOESM4_ESM.xlsx-Kolja_Eppert_et_al-LSC-PMID_21873988
Genes (40): ABCG1, ADGRG1, ARFGEF1, ARL3, ARPP19, ATP1B1, ATXN7L3B, C2CD2, CDIP1, CDK12, CLN5, CSDE1, EEF1AKMT3, EIF2S3, FRMD4B, IQGAP2, LRRC61, LRRC8B, MAP3K7, NAB1, NF1, NIPAL2, PAQR6, PLCH1, PNPLA4, PPIG, PPP1R10, PTCD2, RABGAP1, RBPMS, SETDB1, SLC9A7, TGIF2, TRAF3IP2, UBR5, VGLL4, ZBTB39, ZFP30, ZNF304, ZNF500

Column: 41598_2024_74806_MOESM4_ESM.xlsx-Andrew_J_Gentles_et_al-LSC-PMID_21177505
Genes (29): ABCC2, BIRC3, CD34, EBF3, EFCC1, EVI2A, FBXO21, FCMR, GIMAP2, GIMAP6, GIMAP7, GSAP, GUCY1A1, HECA, HLF, HOPX, ICAM1, LGALSL, LTB, MEF2C, MMRN1, PCDHGC3, RBPMS, SETBP1, SH3BP5, SLC37A3, SLC38A1, TMEM200A, VNN1

Column: 41598_2024_74806_MOESM4_ESM.xlsx-Divya_Mathur_et_al-ES-PMID_18700969
Genes (470): A4GALT, ABCG1, ACP6, ACTN3, ACTR3B, ACYP2, ADAM17, ADAM23, ADAM9, ADH7, AHCY, AK3, AKAP12, ALG8, ALOX5AP, AMFR, AMHR2, ANKMY2, ANKRD6, ANP32A, ANXA7, AP1S2, APH1A, ARHGAP1, ARL6IP5, ARMCX1, ARRB1, ASB1, ASCL2, ATF7IP, ATP5MC2, ATP5PF, ATP9A, B3GNT7, BANF1, BCAT1, BCL11A, BCL2L1, BCOR, BLCAP, BMI1, BPHL, BPNT1, BRWD1, BTLA, BZW2, CALCA, CAMK1D, CAMKV, CAPNS1, CARD10, CBX1, CCN1, CCND1, CCNG2, CD38, CDC50B, CDCA7, CDK2AP2, CDK6, CDS1, CDS2, CDX2, CHMP2A, CIDEA, CKB, CLCN3, CLDN4, CLIC1, CLNS1A, CLP1, CLTC, CNTFR, COBL, COL18A1, COMMD3, COPZ2, CORO2A, CPT1C, CRADD, CREB3, CRIPTO, CRYZL1, CSNK1A1, CSNK2A1, CUEDC2, CWF19L2, CYP1B1, CYYR1, DAB1, DAB2, DCTN5, DCXR, DDAH1, DDX28, DGCR8, DIDO1, DLL1, DNAJC14, DNAJC6, DNMT3L, DNPEP, DPF3, DPP4, DPPA3, DPYS, DST, DUSP1, DUSP10, DUSP4, DUSP6, DYNLT2, EBF1, ECHS1, EEFSEC, ELF3, ELOA, EMB, ENAH, ENC1, ENO1, EPHA2, EPHB4, EPHX2, EPS8L2, ERAS, ESRRB, ETV1, ETV5, EXOSC5, F11R, FASN, FBXO27, FBXW11, FCHO2, FGD1, FGFBP1, FIGNL1, FKBP4, FLOT2, FN1, FNTB, FOS, FOXD3, FRAT2, FSCN1, FUNDC1, FUT9, FZD5, GABPA, GADD45G, GAS2L1, GBA1, GBX2, GCNT2, GDF3, GEMIN5, GEMIN7, GGPS1, GJA1, GJB3, GLI1, GLO1, GLUL, GNAS, GNG3, GPA33, GPC4, GPD2, GPRC5C, GRSF1, GSTA4, GSTP1, GSTT1, H1-2, H2AX, H3C1, H3C3, H3C7, H3C8, HARS2, HCK, HDC, HELB, HEXB, HK2, HMGA2, HOXA1, HS6ST2, HSDL2, HSPB1, ID1, ID2, ID3, IER2, IFI30, IFITM1, IFITM2, IGF2, IGF2BP3, IGFBP2, IGSF8, IL17RD, IMPACT, IPMK, IRF6, IRX2, ITGA3, ITPKA, JARID2, KCNK5, KCTD9, KIF18A, KIF1B, KIT, KLHL5, L3MBTL2, LACTB2, LAPTM4B, LBR, LEFTY1, LIMS1, LIPG, LPP, LRPAP1, LRRC2, LRRC27, LRRC28, LY6E, LYN, LZTS2, MAGI3, MAP2K5, MAP2K6, MAP3K3, MAP4K4, MBTPS2, MCF2, MEF2D, MFAP3, MICAL1, MIF, MKRN1, MLLT6, MRPL13, MRPL36, MRPL52, MSH6, MSX2, MTHFD1L, MTHFD2, MTSS1, MXI1, MYO18A, MYO1C, NAT2, NCAM1, NCOA3, NCOA5, NDUFB3, NDUFS6, NEFL, NEUROD1, NFATC2IP, NFATC4, NGFR, NNAT, NOTCH4, NQO2, NR0B1, NSMAF, NTAN1, NUMA1, OSTF1, OTX2, PA2G4, PACSIN1, PALM2AKAP2, PARK7, PARP1, PARVB, PAX6, PCDH8, PCDHGA10, PCDHGA11, PCDHGA6, PCDHGA9, PCDHGB5, PCDHGB6, PCDHGB7, PCDHGC4, PCGF6, PCSK1N, PCYT1B, PDGFA, PDGFC, PDK1, PDLIM1, PDLIM7, PEG10, PFKP, PGA5, PGAM1, PHC1, PHF6, PHLDA1, PHTF2, PIGO, PIK3R3, PIPOX, PITX2, PKN1, PLAGL1, PLD3, PMAIP1, PMM2, POLD3, POLR1H, POLR3GL, POU2F1, POU4F2, PPARG, PPHLN1, PPP1R10, PPP2R2C, PPP2R5C, PRDX6, PRPS1, PRSS8, PSAT1, PTCH1, PTCH2, PTGES, PTGFRN, PTGIS, PTTG1IP, PURA, QPRT, RAB3IL1, RAB4A, RAB5A, RALGPS2, RB1, RBBP7, RCN1, RCOR1, RELA, REST, RHOB, RIF1, RIGI, RLBP1, RNF125, RPAP1, RPIA, RPL27, RPL7L1, RPS10, RRAS, RTEL1, SALL1, SALL4, SBK1, SCARB2, SEPHS1, SERTAD2, SESN3, SET, SFRP1, SGCE, SH3BGRL3, SH3BP4, SH3GL1, SH3GL2, SLC12A4, SLC12A7, SLC16A1, SLC23A2, SLC25A1, SLC25A31, SLC2A1, SLC2A3, SLC35A4, SLC38A2, SLC39A14, SLC39A4, SLC4A2, SLC6A15, SLC7A3, SLC7A7, SLCO4A1, SLIT2, SMARCD1, SNAI1, SNAPC3, SNRPN, SNURF, SNX13, SOCS3, SOD2, SOX12, SOX2, SPP1, SPRED1, SPRY2, SPRY4, SQSTM1, SRR, STAG1, STAG3, STARD7, STAT4, STK35, STK38L, STMN2, STMN3, STX1A, SULF2, SUMO3, SUOX, SUPV3L1, SWAP70, SYCP3, SYNCRIP, TBC1D13, TCEA3, TCF3, TEX19, TEX2, TGFBR2, THBS2, THOC1, THY1, TIAM1, TIMM10, TIMM17B, TLE4, TLN1, TMC6, TMEM47, TMSB10, TMSB4X, TNFRSF19, TNIP2, TOR1B, TOR2A, TPD52, TRIB2, TRIM13, TRIM28, TSPAN9, TULP2, TXNDC11, TXNIP, ULK1, UNC5B, UPP1, USP46, UTF1, VANGL1, VAV3, VIM, VLDLR, WWTR1, YAP1, ZDHHC6, ZFAND1, ZMYM1, ZSWIM1, ZWINT

Column: 41598_2024_74806_MOESM4_ESM.xlsx-Said_Assou-ES-PMID_17204602
Genes (68): AASS, ACTA2, ALPL, BMP1, BMP4, BMPR1A, BUB1, CD47, CEBPZ, CNMD, COL11A1, COL1A1, COL1A2, COL2A1, COL3A1, COL5A1, COL5A2, COL6A3, CRIPTO, CRMP1, CST3, CXCL14, CYP26A1, DCN, DNMT3B, DPPA4, GABRB3, GAL, GDF3, GPC4, HAND1, HELLS, HSPA4, IGF2, IGFBP3, IGFBP7, IL6ST, KRT18, KRT19, KRT7, KRT8, LEFTY1, LUM, M6PR, MCM5, MGST1, MSH2, MTHFD1, NANOG, NASP, NDRG1, P4HA2, PIM2, POU5F1, PPAT, PSIP1, RHOBTB3, SEMA6A, SEPHS1, SLC16A1, SNRPN, SOX2, SPARC, TERF1, UGP2, UNG, USP9X, ZIC3

Column: 41598_2024_74806_MOESM4_ESM.xlsx-Kejin_Hu-IPSC-PMID_33203179
Genes (113): ABCE1, BMS1, BOP1, BYSL, C1QBP, CEBPZ, CHD7, DCAF13, DDX10, DDX18, DDX21, DDX27, DDX28, DDX51, DDX54, DHX37, DKC1, DROSHA, EFL1, EMG1, ERCC2, ESF1, EXOSC2, EXOSC3, EXOSC5, EXOSC7, EXOSC8, EXOSC9, FBL, FBLL1, GAR1, GEMIN4, GNL2, GTPBP4, HEATR1, ISG20L2, KRI1, LAS1L, LSG1, LSM6, LTV1, LYAR, MAK16, MDN1, METTL16, METTL5, MPV17L2, MRM1, MRPL11, MRPS2, MRTO4, MTERF3, MYBBP1A, NAF1, NAT10, NGDN, NIP7, NLE1, NOC2L, NOC4L, NOL11, NOLC1, NOP16, NOP2, NOP56, NOP58, NPM1, NPM3, NSUN5, PA2G4, PAK1IP1, PDCD11, PELP1, PES1, PIH1D1, POP7, PPAN, RAN, RCL1, RIOK1, RPF2, RPP25, RPP30, RPP38, RPS10-NUDT3, RPUSD2, RRP1, RRP15, RRP1B, RRP9, RRS1, RSL1D1, RSL24D1, SLX9, SRFBP1, SURF6, SUV39H1, TBL3, TEX10, TSR1, URB2, UTP15, UTP18, UTP20, UTP4, WBP11, WDR12, WDR18, WDR3, WDR43, WDR74, WDR75, XPO1

Column: 41598_2024_74806_MOESM4_ESM.xlsx-Stem_cell_genes-Genesymbol
Genes (30): BAALC, CACNB2, CD34, CRHBP, CRIPTO, ERG, FLT3, GDF3, GPC4, GUCY1A1, HLF, HOXA5, IGF2, LEFTY1, LTB, MEIS1, MLLT3, MYO5C, NPR3, PLSCR4, PROM1, RBPMS, SEPHS1, SH3BP5, SLC16A1, SNRPN, SOCS2, SOX2, SPINK2, VNN1

Column: 41598_2024_74806_MOESM6_ESM.xlsx-Sheet1-gene
Genes (55): ABCC3, ALPK3, ANKRD36, CAD, CAPN15, CBFA2T3, CEP170B, DNHD1, DNMT1, DOCK9, DOT1L, DYSF, EEA1, EPHA1, FBRSL1, FLNA, GOLGA8R, GRID2, HERC1, HGS, IGF2R, IKZF1, ITGA7, ITM2A, KCNH7, MADD, MELTF, MUC4, MUC6, MYO5B, MYO7A, NBEAL1, NLRC5, NSD1, PPRC1, PRR12, SIK3, SLC18A3, SLC22A16, SNTG2, SPHK2, STIM2, TEP1, TEX15, TMC8, TMEM168, TSC2, TTN, WDR81, WNK2, WNK4, ZMYM6, ZNF318, ZNF506, ZP4

Column: 41598_2024_74806_MOESM8_ESM.xlsx-Drugs_sensitivity-Gene
Genes (692): ABCB10, ABCC1, ABCG4, ABHD3, ABLIM2, ACADM, ACADSB, ACSL1, ACTR10, ACTR6, ACYP1, ADAD2, ADAP1, ADCK2, ADK, ADNP2, ADORA2A, ADORA2B, ADSL, AGL, AGO3, AHCY, AHCYL1, AHDC1, AIFM1, AKAP7, AKR1A1, ALDH18A1, ALDH5A1, ALG13, ALG14, ALG6, ALKBH2, ALMS1, ALPK2, AMY2B, ANKRD16, ANKRD17, ANKRD24, ANKRD46, ANXA7, AP5M1, APEX1, APIP, APOOL, APTX, ARHGAP19, ARID2, ARL1, ARL14EP, ARL6, ARL6IP4, ARMCX3, ARPP19, ARRB2, ASCC1, ATAD1, ATG4C, ATG7, ATOSB, ATP5IF1, ATP6V0A1, ATP6V0C, ATRAID, ATXN10, AUH, B3GALT6, B4GALT6, BARD1, BAZ2B, BBS10, BBS4, BBS7, BCL2A1, BCL3, BCL6, BCLAF3, BET1, BICD1, BIRC3, BRI3BP, BTBD3, BTF3, BUB3, C15orf40, C16orf89, C17orf75, C18orf32, C19orf12, C1GALT1C1, C1QA, C1QBP, C22orf39, C3AR1, C4orf46, C5orf34, C5orf58, C8orf44-SGK3, C9orf40, CAAP1, CAPRIN1, CARD8, CBFB, CCAR2, CCDC138, CCDC9, CCR1, CCR4, CD163, CD209, CD300C, CD38, CD4, CD68, CD79B, CDA, CDC26, CDC7, CDKN1A, CDKN2D, CDKN3, CEACAM4, CEBPA, CEBPD, CELA1, CEND1, CENPP, CEP104, CEP78, CEPT1, CETN3, CFAP36, CFAP68, CFP, CHAC2, CHMP5, CHRNB2, CIAO2A, CIMAP1A, CIPC, CKAP5, CLCN7, CLDND1, CLEC10A, CLHC1, CMC4, CNOT7, CNOT9, COL11A2, COMMD2, COPS5, COQ5, COX11, CPNE1, CPNE3, CPOX, CPSF6, CREB1, CREBRF, CSPP1, CSTA, CSTF3, CTDSPL2, CUL3, CYSLTR1, CYTIP, DAPK2, DBH, DCAF17, DCK, DCTD, DDX50, DFFA, DGLUCY, DGUOK, DHFR, DHX33, DIS3L, DNAAF10, DNAJA3, DNAJB2, DNAJB5, DNAJC10, DNAJC19, DNAJC24, DOK2, DONSON, DPY19L4, DTD2, DTX3, DUS4L, DYNLT2B, DYRK1A, DZIP3, E2F5, ECE1, EEF1G, EFCAB7, ELAC1, ELF4, EMILIN2, EML4, ENHO, ENOPH1, EPB41L3, EPM2A, EPS15, ERLIN2, ETAA1, ETFRF1, ETV4, EXOC5, EXT2, FAABTP, FAM13B, FAM167B, FAM168A, FAM20C, FAR2, FASTKD1, FCAR, FCER1G, FCHSD2, FDPS, FFAR1, FFAR2, FIRRM, FOXO3, FPGT, FUBP1, FXYD4, FZR1, GABARAPL1, GALNT7, GAS6, GATC, GET1, GGN, GGT5, GHITM, GIMAP2, GINS1, GINS3, GJD3, GMCL1, GOLPH3L, GON7, GOSR2, GOT2, GPAM, GRAMD1C, GRIN2D, GTF2H4, HABP4, HADH, HADHB, HAUS1, HDAC1, HDAC2, HDIP1, HELLS, HIGD1A, HIKESHI, HIPK1, HLTF, HMGB1, HNRNPDL, HNRNPU, HOGA1, HPS4, HRH1, HSD17B11, HSD17B8, HSPA12B, IARS1, IBTK, IER3IP1, IFI30, IFNGR1, IFT25, IKBKB, IMMP1L, INVS, IQCB1, IQSEC2, IRAK1BP1, ISOC1, ITGA4, ITGB3BP, IVD, KCNH4, KCNMA1, KCNS1, KCTD3, KDM1A, KDSR, KGD4, KICS2, KIF3A, KIFAP3, KNTC1, LANCL1, LEPROTL1, LILRA1, LIMK2, LMBR1, LMNA, LOXL3, LPIN2, LPO, LRP3, LRRC34, LSM5, LSM8, LYRM7, LYZ, M6PR, MAP2K3, MARCO, MBOAT1, MCEE, MCM7, MDP1, ME3, MED12, MED30, MED4, MEN1, METAP1, METTL18, METTL25, METTL3, METTL4, METTL5, MFN1, MGST2, MIF, MIGA1, MKNK2, MLLT11, MMP14, MMP25, MNAT1, MOSMO, MPHOSPH9, MRAS, MRPL32, MRPL35, MRPL36, MRPL48, MRPS14, MRPS31, MRPS33, MS4A14, MS4A4A, MT3, MTF2, MTFMT, MTFR1L, MTIF2, MTMR4, MTMR8, MTX2, MUL1, MVP, MYLK2, MYO9A, N4BP1, NAA40, NAP1L1, NBDY, NBEA, NCAN, NCF2, NCOR1, NDRG1, NDUFB5, NDUFB6, NDUFS3, NFKB2, NFYA, NFYB, NIBAN2, NIPAL3, NIPSNAP3A, NIT1, NLK, NNT, NPTN, NSD2, NSD3, NUBPL, NUCB1, NUCKS1, NUDT9, NUF2, NUP155, NUP85, NXF1, OIP5, ORC3, OSBPL11, OSGEP, OTOP2, P2RX2, P2RY6, PAAF1, PAQR3, PARG, PARN, PARP1, PARP16, PAXIP1, PBK, PCDHA5, PCLAF, PDE4DIP, PEX1, PEX19, PEX3, PFAS, PHF6, PHF8, PHKB, PI16, PI4K2B, PIERCE1, PIGF, PIGN, PIGP, PIGV, PLA2G12A, PLEKHM2, PLGRKT, PMPCB, PNPLA3, POGLUT1, POGLUT3, POLA1, POLG2, POLH, POT1, PPIL3, PPP1CB, PPP1R3E, PREPL, PRKAB2, PRKCI, PRORP, PRPF38A, PRPF39, PRPSAP2, PSIP1, PSMA2, PUS1, PUS7L, PXMP2, PXN, R3HDM1, RAB11A, RAB31, RABEP1, RAD1, RAD17, RAD18, RAD50, RAN, RAP1GDS1, RBBP7, RBBP8, RBIS, RBM38, RBMX, RCC2, RCSD1, RECQL, RELB, REPS1, RET, RFC3, RFX5, RFX7, RHOG, RHOT1, RIN1, RIOK1, RNASE2, RNASEH2B, RNF125, ROMO1, RPA1, RPA3, RPL24, RPL29, RPL7A, RPRD1A, RPS29, RSAD1, RSPH6A, RTRAF, RUMY1, RUVBL2, RWDD2B, RWDD4, RXYLT1, S100A6, SAAL1, SACS, SARDH, SCCPDH, SCYL3, SDC4, SEC14L1, SEC14L2, SEC63, SEMA7A, SENP7, SERINC3, SERP1, SESN2, SEZ6L, SF3A1, SF3B3, SGSH, SH3YL1, SHPRH, SIAH1, SIGLEC7, SIRPA, SIRPB1, SKP2, SLC11A1, SLC12A2, SLC25A12, SLC25A17, SLC25A46, SLC29A4, SLC30A5, SLC35B4, SLC35E2B, SLC35E3, SLC37A4, SLC38A6, SLC39A6, SLFN11, SMAD2, SMARCA5, SMARCC1, SMARCE1, SMC2, SMC5, SMIM30, SNAPC1, SNRPF, SNX10, SNX9, SOCS4, SPCS3, SPEF2, SPNS1, SRGN, SRI, SRP72, SRSF1, SS18L1, ST13, STAMBPL1, STARD8, STRBP, STT3B, STX11, STX4, STXBP4, STYX, SUB1, SUDS3, SUMO2, SWI5, SYNE1, TARBP1, TASOR, TBC1D19, TBC1D24, TBCK, TCIRG1, TCP1, TFB1M, THAP5, THG1L, TIA1, TIAL1, TIMM13, TIPRL, TLR2, TMEM127, TMEM135, TMEM181, TMEM209, TMEM216, TMEM250, TMEM263, TMEM63B, TMEM87B, TMEM9B, TMPO, TNFRSF1B, TNFSF14, TNK2, TOP2B, TRIM37, TRIM59, TRMT10A, TRMT11, TRMT61B, TTC33, TTC5, TTC9B, TTC9C, TTF2, TTLL1, TUBG1, TXNDC11, TXNDC15, TYROBP, UBA3, UBA6, UBE2D2, UBE2T, UBR7, UBTD2, UIMC1, ULK1, UMAD1, UNC50, UQCC3, UQCC6, UQCRB, USO1, VAPB, VMA22, VRK1, VWA1, WASHC3, WDR3, WDR41, WDR54, WDR76, XPA, YWHAQ, ZBED3, ZBED8, ZBED8L, ZBP1, ZBTB26, ZBTB38, ZBTB5, ZCCHC3, ZDHHC13, ZDHHC18, ZDHHC6, ZFAND3, ZMIZ2, ZMYM1, ZMYM4, ZNF124, ZNF138, ZNF140, ZNF148, ZNF184, ZNF22, ZNF232, ZNF25, ZNF253, ZNF260, ZNF280C, ZNF285, ZNF32, ZNF320, ZNF420, ZNF431, ZNF45, ZNF512, ZNF70, ZNF706, ZNF708, ZNF738, ZNF74, ZNF83, ZNF84, ZNF91, ZNFX1, ZSCAN30

Column: 41598_2024_74806_MOESM9_ESM.xlsx-Gene-target-MoA
Genes (74): ABCB1, ABL1, ACHE, ACTB, ACVR1, AKT1, AKT2, ALK, AR, ATM, ATP1A1, ATR, BMPR1A, BMPR1B, CCND1, CCND3, CCNE1, CD4, CDK2, CDK4, CDK6, CHEK1, CSNK1G3, EPHA2, F2R, FKBP1A, FLT4, FNTA, FOXM1, FXYD2, GSK3B, HDAC1, HIF1A, IKBKB, IKBKE, IL1B, INSR, JAK2, JAK3, KCNH2, KCNT2, KDR, KIT, KPNB1, LCK, LTK, MAPT, MKNK1, MTOR, PDK1, PDPK1, PRDX5, PRKAA1, PRKCA, PRKDC, PSMB1, RET, RORC, RPL3, RPS6KA1, SENP2, SLCO1B3, SRC, STAT3, STK10, TBK1, TEK, TNF, TOP1, TOP1MT, TOP2A, TRPA1, TRPV4, WEE1

Column: 41598_2024_74806_MOESM11_ESM.xlsx-HSCsi_and_Immunomodulatory_gene-Gene
Genes (145): ADORA2A, B2M, BTLA, BTNL2, CCL1, CCL11, CCL13, CCL14, CCL15, CCL16, CCL17, CCL18, CCL19, CCL2, CCL20, CCL21, CCL22, CCL23, CCL24, CCL25, CCL26, CCL27, CCL28, CCL3, CCL4, CCL5, CCL7, CCL8, CCR1, CCR10, CCR2, CCR3, CCR4, CCR5, CCR6, CCR7, CCR8, CCR9, CD160, CD244, CD27, CD274, CD276, CD28, CD40, CD40LG, CD48, CD70, CD80, CD86, CD96, CSF1R, CTLA4, CX3CL1, CX3CR1, CXCL1, CXCL10, CXCL11, CXCL12, CXCL13, CXCL14, CXCL16, CXCL17, CXCL2, CXCL3, CXCL5, CXCL6, CXCL8, CXCL9, CXCR1, CXCR2, CXCR3, CXCR4, CXCR5, CXCR6, ENTPD1, HAVCR2, HHLA2, HLA-A, HLA-B, HLA-C, HLA-DMA, HLA-DMB, HLA-DOA, HLA-DOB, HLA-DPA1, HLA-DPB1, HLA-DQA1, HLA-DQB1, HLA-DRA, HLA-DRB1, HLA-E, HLA-F, HLA-G, ICOS, ICOSLG, IDO1, IL10, IL10RB, IL2RA, IL6, IL6R, KDR, KIR2DL1, KIR2DL3, KLRC1, LAG3, LGALS9, LTA, MICB, NECTIN2, NT5E, PDCD1, PDCD1LG2, PVR, RAET1E, STING1, TAP1, TAP2, TAPBP, TGFB1, TGFBR1, TIGIT, TMIGD2, TNFRSF13B, TNFRSF13C, TNFRSF14, TNFRSF17, TNFRSF18, TNFRSF25, TNFRSF4, TNFRSF8, TNFRSF9, TNFSF13, TNFSF13B, TNFSF14, TNFSF15, TNFSF18, TNFSF4, TNFSF9, ULBP1, VSIR, VTCN1, XCL1, XCR1

Column: 41598_2024_74806_MOESM11_ESM.xlsx-WGCNA-Gene
Genes (231): ACADM, ADA2, ADAP2, AGTRAP, ALDH18A1, ALDH6A1, ALG8, ALOX5, ALOX5AP, ANXA5, APOBEC3A, AQP9, ARHGAP24, ASGR2, ATG4C, ATP10D, ATRX, AUH, BCL2A1, BKGD, BST1, C1QA, C1QB, C1QBP, C1orf162, C5AR1, CACNA2D3, CCDC88C, CCR1, CCR5, CD14, CD163, CD1D, CD68, CD86, CD93, CDA, CDC42EP3, CEBPD, CEP83, CFP, CKAP4, CLEC4A, CLEC7A, CMSS1, COTL1, COX11, CRYZ, CSTF3, CTSH, CTSS, CX3CR1, CXCL16, CXCR2, CYBB, CYP1B1, DHRS9, DHTKD1, DROSHA, DTD2, ENTPD1, EPB41L3, EPDR1, ERMP1, EXTL2, FAM216A, FASTKD1, FBP1, FCAR, FCER1G, FCGR2B, FCGR2C, FCGR3A, FCGR3B, FCN1, FFAR2, FGL2, FGR, FKBP7, FPR1, FXYD6, G0S2, GLIPR2, GLT1D1, GLT8D1, GNS, GPALPP1, GRN, H2AC18, H2AC7, HCK, HDHD2, HIBCH, HK3, HP, HSPA6, IFI30, IFIT1, IFIT2, IFIT3, IFTAP, IGF2R, IGSF6, IRF8, ITGA4, ITGAL, ITGAM, ITGAX, ITGB2, JAML, KCTD12, KIAA0513, KLF4, KPNB1, LARS1, LGALS2, LILRA1, LILRA2, LILRA3, LILRA5, LILRA6, LILRB1, LILRB2, LILRB4, LRG1, LRRK2, LST1, LY86, LY96, LYRM7, LYZ, MAFB, MARCHF1, MARCO, MAST3, MCEMP1, MEGF9, MNDA, MPEG1, MS4A14, MS4A4A, MS4A6A, MS4A7, MSH2, MTMR11, MYOF, NARS2, NCF1, NCF2, NFAM1, NFKBIZ, NIT2, NLRP12, NME1, NOD2, NUDT5, OASL, ORAI3, P2RY13, PADI4, PAICS, PARP1, PFAS, PHKB, PIBF1, PIK3R5, PILRA, PLBD1, POGLUT1, PPM1M, PPP4R3B, PRIMPOL, PSAP, PSTPIP1, PTAFR, PUS7, QPCT, RAB31, RBM47, RHOU, RPP40, RPS15A, RXYLT1, S100A11, S100A12, S100A9, S100PBP, SAMHD1, SCFD2, SCO2, SCPEP1, SECTM1, SERPINA1, SIRPA, SIRPB1, SKIC3, SLA, SLC11A1, SLC15A3, SLC2A14, SLC2A3, SLC7A7, SNX9, SORT1, STX11, SULF2, TBC1D9, TBCK, TCIRG1, TFEB, THEMIS2, TICAM2, TLR8, TM7SF3, TMA16, TMEM154, TNFRSF1B, TNNI2, TOX, TUBA4A, TYMP, TYROBP, UNG, USO1, VCAN, VDR, VNN2, WARS1, ZNF512, ZNF573, ZNG1B
